Paper: PMC12903965 (part 1 of 3)
Source: Rummagene, which extracts columns of genes from supplementary tables. Genes are given as human symbols even where the study used another organism, and not in the table's order.

Column: ADVS-13-e08433-s001.xlsx-Table_S4-Table_S4_Markers_of_all_cell_types_in_scRNA-seq
Genes (2084): A2M, AATF, ABAT, ABCA1, ABCA10, ABCA12, ABCA6, ABCA8, ABCA9, ABCB1, ABCB7, ABCC1, ABCC3, ABCC4, ABCC5, ABCC9, ABCD3, ABCF1, ABHD12, ABHD17C, ABI3BP, ABLIM1, ABO, ABR, ABTB2, ABTB3, ACACA, ACADVL, ACBD6, ACSL1, ACSL3, ACSL4, ACSS1, ACSS2, ACTA2, ACTB, ACTG2, ACTN1, ACTN4, ACTR3C, ACVR1B, ADAM19, ADAM33, ADAMTS1, ADAMTS6, ADAMTS9, ADAMTSL1, ADAP2, ADARB1, ADCY4, ADCY5, ADCY6, ADGRB3, ADGRF5, ADGRL2, ADGRL3, ADGRL4, ADGRV1, AEBP1, AFF3, AGAP1, AGBL1, AGBL4, AGO1, AGO2, AHCYL2, AHNAK, AK9, AKAP1, AKAP12, AKAP17A, AKAP6, AKT3, ALCAM, ALDH18A1, ALK, ALMS1, AMOTL1, ANK2, ANK3, ANKH, ANKHD1, ANKLE2, ANKMY1, ANKRD11, ANKRD16, ANKRD26, ANKRD28, ANKRD36, ANKRD36C, ANKRD49, ANKS1A, ANKS1B, ANKS6, ANLN, ANO2, ANO6, ANP32A, ANTXR1, ANTXR2, ANXA10, ANXA11, ANXA2, ANXA3, ANXA4, AOAH, AOPEP, AP1S2, AP2A2, AP3D1, APBB2, APCDD1, APIP, APOL1, APP, ARAP3, ARFGAP1, ARFGEF3, ARHGAP10, ARHGAP15, ARHGAP17, ARHGAP18, ARHGAP22, ARHGAP26, ARHGAP28, ARHGAP29, ARHGAP31, ARHGAP32, ARHGAP44, ARHGAP6, ARHGAP8, ARHGEF10, ARHGEF10L, ARHGEF12, ARHGEF26, ARHGEF28, ARHGEF3, ARHGEF38, ARHGEF7, ARID3A, ARID5B, ARL15, ARL17A, ARMC9, ARMCX5-GPRASP2, ARMH3, ARNT2, ARRB1, ARRDC3, ASAH1, ASAP1, ASCC3, ASIC2, ASS1, ASTN2, ATAD1, ATAD2, ATAD5, ATG7, ATM, ATP10B, ATP11A, ATP11C, ATP13A4, ATP1B1, ATP1B3, ATP2A2, ATP2B1, ATP2B4, ATP2C2, ATP4A, ATP4B, ATP5F1C, ATP7B, ATP8A1, ATP8A2, ATR, ATRNL1, AUTS2, AXIN2, AXL, B3GALNT2, B3GNT3, B4GALNT3, B4GALNT4, B4GALT1, BACE2, BACH2, BAIAP2L1, BAIAP2L2, BANK1, BARX2, BAZ1B, BBS9, BCL11A, BCL2, BCL2L1, BCLAF3, BCR, BDH1, BDP1, BICC1, BICD1, BIVM, BKGD, BLCAP, BLM, BLNK, BMERB1, BMP7, BMPR1A, BMPR2, BMS1, BNC2, BOC, BOD1L1, BPIFB1, BPTF, BRCA1, BRD2, BRD8, BRD9, BRIP1, BTG2, BTNL8, C1GALT1, C1S, C1orf21, C3, C3orf52, C8orf34, CA10, CA13, CA3, CA5B, CA8, CACHD1, CACNA1A, CACNA1C, CACNA1D, CACNA2D1, CACNA2D3, CACNB2, CADM1, CADM2, CADPS, CALCRL, CALD1, CALML4, CALN1, CAMK1D, CAMK2G, CAMTA1, CAPZB, CARD11, CARD8, CARMIL1, CARS2, CASP8, CASP8AP2, CASZ1, CAT, CATSPER2, CATSPERB, CAV1, CBFA2T2, CBLIF, CBR4, CBX3, CCAR1, CCDC102B, CCDC122, CCDC138, CCDC14, CCDC144A, CCDC146, CCDC171, CCDC50, CCDC7, CCDC80, CCDC88A, CCDC92, CCN1, CCN2, CCND2, CCND3, CCNH, CCNL1, CCSER1, CCSER2, CCZ1B, CD163, CD163L1, CD24, CD44, CD46, CD55, CD59, CD9, CD99, CDC123, CDC14A, CDC37, CDC42BPB, CDC42SE2, CDCP1, CDH11, CDH12, CDH13, CDH17, CDH18, CDH4, CDH5, CDHR2, CDHR3, CDHR5, CDK12, CDK14, CDK17, CDK18, CDK5RAP2, CDKAL1, CDRT4, CEACAM1, CEACAM5, CELF2, CEMIP, CEMIP2, CENPF, CENPP, CEP112, CEP152, CEP170B, CEP295, CEP57, CEP72, CERS4, CERS6, CFAP69, CFB, CFH, CFTR, CGNL1, CHAF1A, CHD1, CHD3, CHD4, CHD6, CHD7, CHDH, CHGA, CHLSN, CHMP3, CHMP4B, CHN1, CHRM3, CHST11, CKAP5, CKB, CLASP2, CLDN7, CLIC4, CLIC6, CLMN, CLMP, CLPTM1L, CLSPN, CLTCL1, CLVS1, CLYBL, CMPK1, CMSS1, CMTM8, CNBD1, CNKSR3, CNN1, CNN3, CNNM1, CNNM2, CNOT10, CNOT6L, CNST, CNTLN, CNTN4, CNTN5, CNTNAP2, CNTNAP3B, CNTNAP5, COA1, COBL, COBLL1, COG2, COG3, COG6, COL12A1, COL14A1, COL15A1, COL18A1, COL1A1, COL1A2, COL22A1, COL27A1, COL3A1, COL4A1, COL4A2, COL4A5, COL5A1, COL5A2, COL6A1, COL6A2, COL6A3, COQ8A, CORO1C, CORO2A, COX19, CPEB3, CPED1, CPNE4, CPNE8, CPQ, CRACD, CRACDL, CRACR2A, CREB3L1, CREB3L2, CREB5, CRIM1, CRISPLD2, CRLS1, CRTC3, CRYBG1, CRYBG3, CRYL1, CSGALNACT1, CSMD1, CSMD3, CSNK1G2, CSNK2A1, CSRP1, CTBP2, CTDSPL, CTNNA2, CTNNA3, CTNNAL1, CTNNB1, CTNND2, CTPS2, CTSB, CTTNBP2NL, CUL4A, CXCL2, CXCL3, CYFIP1, CYP2C18, CYP2C19, CYP3A5, CYRIB, CYTH1, CYTH3, CYYR1, DAAM1, DAAM2, DAB1, DAB2, DAB2IP, DACH1, DAP, DAP3, DAPK1, DAPK2, DCAF1, DCAKD, DCC, DCHS2, DCLK1, DCLK2, DCN, DDR2, DDX10, DDX11, DDX18, DDX21, DDX27, DDX46, DDX5, DDX51, DDX60, DEK, DENND2A, DENND2B, DENND5A, DEPTOR, DET1, DGKA, DGKB, DGKD, DGKH, DGLUCY, DGUOK, DHRS3, DHX34, DHX36, DIAPH1, DIDO1, DIP2C, DIPK1A, DIPK2B, DIS3L, DISC1, DLC1, DLG2, DLGAP1, DLGAP2, DMD, DMXL2, DNA2, DNAAF9, DNAH14, DNAH6, DNAH7, DNAJB6, DNAJC10, DNAJC15, DNAJC2, DNAJC22, DNAJC3, DNAJC5, DNM1, DNM3, DNMT1, DNMT3A, DOCK10, DOCK2, DOCK3, DOCK4, DOCK6, DOCK8, DOCK9, DPH6, DPP10, DPP6, DPYD, DPYSL2, DPYSL3, DSC2, DSCAM, DSTN, DTNA, DTWD1, DUOX2, DYNC2H1, DYNC2I1, DYNC2I2, DYSF, DZIP1L, EBF1, ECE1, ECHDC2, ECT2, EDIL3, EEF1D, EEIG1, EEIG2, EEPD1, EFCAB13, EFNB2, EFR3A, EGFL7, EHF, EHMT1, EIF1AX, EIF2S2, EIF3A, EIF3J, EIF4G1, EIF5B, ELAPOR1, ELAVL1, ELK3, ELMO1, ELP3, EMC2, EMCN, EML1, EMP1, EMSY, ENAH, ENC1, ENG, ENOSF1, ENPP2, ENTPD1, ENTREP1, EP400, EPAS1, EPB41L1, EPB41L2, EPB41L4A, EPB41L5, EPCAM, EPHA2, EPHA6, EPHB1, EPHB2, EPHB3, EPHX2, EPPK1, EPS8L1, ERBB4, ERC1, ERC2, ERG, ERGIC1, ERI3, ERICH1, ERN1, ERO1A, ERO1B, ESF1, ESRRG, ESYT2, ETS1, ETS2, ETV6, EVA1C, EXOC6, EXT1, EYA1, EYA2, EYS, EZH2, EZR, F11R, F13A1, FA2H, FAAH2, FAF2, FAM107B, FAM111A, FAM135A, FAM161A, FAM171A1, FAM204A, FAM20A, FAM3B, FAM53B, FANCA, FANCC, FANCI, FAR2, FARP2, FARS2, FASTKD1, FAT1, FAT4, FBLN1, FBN1, FBXL13, FBXL4, FBXL7, FBXO32, FBXO41, FBXO42, FBXW4, FBXW8, FCGBP, FCGRT, FCHO2, FCHSD2, FDFT1, FDPS, FER, FER1L6, FERMT2, FGD4, FGD5, FGD6, FGF13, FGF14, FGF7, FGFR1, FGFR2, FGGY, FHIP1A, FHIP1B, FHL1, FHL2, FHOD3, FILIP1, FILIP1L, FKBP5, FLI1, FLNA, FLRT2, FLT1, FMN1, FMN2, FMNL2, FN1, FNBP1, FNDC3B, FNIP2, FOSL2, FOXO1, FOXP2, FRK, FRMD4A, FRMD4B, FRMD5, FRMPD4, FSTL1, FSTL5, FUT9, FYB1, FYN, GAB1, GABRG3, GALC, GALK2, GALNT17, GALNT18, GALNT7, GALNTL6, GAN, GARRE1, GART, GAS2, GAS6, GAS7, GATA6, GATAD2B, GBE1, GBP1, GBP2, GCNT2, GCNT3, GDA, GDAP1, GDPD5, GEM, GEMIN8, GGT7, GHR, GIPC1, GK5, GKN1, GLCE, GLI3, GLIS3, GLS, GMDS, GMPR, GMPS, GNA11, GNA14, GNB5, GNG12, GNG4, GNG7, GNPAT, GOLGA4, GOLGA8B, GOLGB1, GORASP2, GPC5, GPC6, GPHN, GPHRB, GPR137B, GPR155, GPR158, GPR160, GPR39, GPRC5A, GPRIN3, GPT2, GRAMD1A, GRAMD2A, GRB10, GRB2, GREM1, GREM2, GRID2, GRIK2, GRIN2D, GRIP1, GRK5, GRM7, GRTP1, GSAP, GSTO2, GTPBP10, GULP1, HDAC4, HDAC7, HDAC9, HDHD5, HEATR1, HEG1, HELB, HELLS, HEPH, HERC1, HERC2, HEXA, HIBCH, HIF1A, HIP1, HIPK3, HIVEP1, HIVEP2, HIVEP3, HKDC1, HMCN1, HMCN2, HMGCS1, HMGN3, HMGXB3, HMGXB4, HNF1B, HNF4A, HNF4G, HNRNPA2B1, HNRNPAB, HOMER2, HOXB3, HOXC6, HPCAL1, HPN, HPSE2, HS6ST3, HSD17B2, HSF1, HSP90AA1, HSP90AB1, HSPA12A, HSPA4, HSPA9, HSPD1, HSPG2, HSPH1, HYDIN, IARS1, ICA1, IFI16, IFNAR2, IFRD1, IFT54, IFT81, IGF1R, IGF2BP3, IGFBP7, IGSF9B, IL15, IL17RE, IL1RAPL1, IL1RAPL2, IL6ST, ILF3, IMMP2L, ING5, INPP4A, INPP5D, INSR, INTS10, INTS2, INTU, IQANK1, IQCJ-SCHIP1, IQGAP2, IQGAP3, IQSEC1, IRAG1, IRS2, ITGA1, ITGA11, ITGA5, ITGA6, ITGA8, ITGA9, ITGAV, ITGB8, ITGBL1, ITIH5, ITM2B, ITPK1, ITPKB, ITPKC, ITPR1, ITPR2, ITSN1, IVD, IVNS1ABP, JADE3, JAG1, JAM3, JPH1, JUND, KALRN, KANK1, KANK2, KANTR, KAT6A, KAZN, KCNB2, KCNH8, KCNIP4, KCNJ15, KCNJ3, KCNK1, KCNMA1, KCNMB2, KCNN4, KCNQ1, KCNQ3, KCNQ5, KCNT2, KCTD3, KIAA0319L, KIAA1549, KIAA1671, KIAA1958, KIF12, KIF15, KIF16B, KIF26B, KIF6, KIFAP3, KIRREL1, KIZ, KLC1, KLF12, KLF13, KLF5, KLF7, KLHDC4, KLHL1, KMT2A, KMT2B, KNOP1, KNTC1, KPNA4, KPNB1, KSR2, KYNU, LAMA2, LAMA3, LAMA4, LAMA5, LAMB1, LAMB3, LAMC1, LARGE1, LARP1, LARS1, LCLAT1, LCN2, LDAH, LDB2, LDLR, LDLRAD3, LDLRAD4, LGALS3, LGALS4, LGMN, LGR5, LGR6, LHFPL2, LHFPL6, LHPP, LIFR, LIMCH1, LIMS1, LINGO1, LINGO2, LINS1, LIPF, LIPH, LLGL2, LMBR1, LMBRD1, LMCD1, LMF1, LMNB1, LMOD1, LMTK2, LMTK3, LNX1, LNX2, LONRF2, LPAR1, LPIN1, LPIN2, LPP, LRIG1, LRMDA, LRP1, LRP1B, LRP4, LRPPRC, LRRC4C, LRRC8C, LRRK2, LRRTM4, LSAMP, LSG1, LTBP1, LTBP4, LUC7L3, LUZP2, LYN, LYRM4, MACC1, MACF1, MACROD1, MACROD2, MACROH2A1, MAD1L1, MAEA, MAGI1, MAGI2, MAL2, MALRD1, MAMDC2, MAML2, MAML3, MAN1A1, MAOB, MAP1B, MAP1LC3A, MAP2, MAP2K4, MAP2K6, MAP3K20, MAP3K21, MAP3K3, MAP3K5, MAP4K4, MAPK10, MAST4, MBD4, MBNL1, MBNL2, MBOAT2, MBTPS2, MCC, MCEE, MCF2L, MCF2L2, MCPH1, MCTP1, MCTP2, MDGA2, MDN1, MECOM, MED4, MEF2A, MEF2C, MEIOB, MEIS1, MEIS2, MELK, MERTK, MFHAS1, MGAM2, MGAT4C, MGAT5, MGMT, MGST1, MICAL2, MICAL3, MICU3, MID1, MIS18BP1, MKI67, MLEC, MLXIP, MLXIPL, MMP28, MMS22L, MNX1, MOB3B, MOK, MOSPD2, MPDZ, MPP7, MPZL1, MRC2, MRE11, MROH6, MRPL42, MRPS28, MRTFB, MS4A6A, MS4A8, MSANTD4, MSH2, MSI2, MSL3, MSN, MSRA, MSRB3, MST1R, MT-ATP6, MT-CO1, MT-CO2, MT-CO3, MT-CYB, MT-ND1, MT-ND2, MT-ND3, MT-ND4, MTAP, MTCL1, MTERF4, MTHFD1L, MTIF2, MTSS1, MTUS1, MTUS2, MTX2, MUC1, MUC12, MUC13, MUC17, MUC3A, MUC4, MUC5AC, MUC5B, MUC6, MUCL3, MUSK, MVB12B, MXD1, MYCBP2, MYEOV, MYH11, MYH14, MYH9, MYL6, MYL9, MYLK, MYO10, MYO15B, MYO16, MYO18A, MYO1A, MYO1B, MYO1D, MYO1F, MYO5A, MYO5B, MYO6, MYO7B, MYO9B, MYOCD, MYRIP, MYT1L, NALCN, NALF1, NAP1L1, NAPA, NASP, NAV1, NAV2, NAV3, NBEA, NBEAL2, NCALD, NCAM1, NCAM2, NCEH1, NCK2, NCOA7, NDFIP2, NDRG1, NDUFAF5, NDUFAF6, NDUFV3, NEB, NEBL, NECTIN3, NEDD4, NEDD4L, NEDD9, NEGR1, NEK6, NELL1, NEO1, NEXN, NFASC, NFATC2, NFATC2IP, NFE2L2, NFIA, NFIB, NFIX, NGEF, NHS, NHSL3, NIBAN1, NID1, NINL, NIPAL3, NIPSNAP1, NKAIN2, NKAIN3, NKD1, NKTR, NLGN1, NLK, NLRP1, NMNAT3, NMT1, NOC3L, NOL8, NOM1, NOP14, NOP56, NOP58, NOS1AP, NOSTRIN, NOVA1, NPAS2, NPAS3, NPC1L1, NPHP4, NPIPB15, NPM1, NPNT, NPTN, NR2F2, NR3C1, NR4A1, NR5A2, NR6A1, NRDE2, NRG1, NRG3, NRP1, NRP2, NRXN1, NRXN3, NSD1, NSD2, NSUN7, NTM, NTN1, NTN4, NTRK2, NUCLEOLIN, NUFIP2, NUP214, NUSAP1, NXN, NXPH1, OAF, OBI1, OCLN, ODF2, ODF2L, OFD1, OLA1, OLFM2, OLFM4, ONECUT2, ONECUT3, OPCML, OR2H2, ORC4, OSBPL3, OSBPL8, OSMR, OTUD7A, OTULINL, PABPC1, PABPC4, PACRG, PACSIN2, PALLD, PALM2AKAP2, PALMD, PAM, PAPSS1, PARD6B, PARVA, PAWR, PAXBP1, PBX1, PBX3, PCBD2, PCBP3, PCCA, PCDH11X, PCDH15, PCDH7, PCDH9, PCED1B, PCGF5, PCID2, PCLAF, PCLO, PCMTD1, PCNT, PCNX1, PCNX2, PCSK5, PDE10A, PDE1A, PDE1C, PDE3A, PDE5A, PDE7B, PDGFC, PDGFRA, PDHA1, PDHX, PDIA5, PDLIM1, PDLIM3, PDLIM5, PDLIM7, PDSS1, PDXK, PDZD2, PDZD8, PDZRN3, PEAK1, PECAM1, PEDS1, PELI1, PELI2, PEX13, PGAP2, PGC, PGCKA1, PGM5, PHACTR1, PHF14, PHF20L1, PHF3, PHIP, PHKA2, PHLDB1, PHLDB2, PICALM, PID1, PIEZO2, PIGR, PIGU, PIK3C2B, PIK3C2G, PIK3CB, PIK3R3, PILRB, PINX1, PIP4K2A, PIP5K1B, PIR, PITPNA, PITPNC1, PITPNM2, PIWIL4, PKD2, PKDCC, PKHD1, PKM, PKP4, PLA2G4A, PLA2R1, PLAUR, PLCB1, PLCB4, PLCG2, PLCL1, PLD1, PLEC, PLEKHA1, PLEKHA6, PLEKHB2, PLEKHG1, PLEKHG3, PLEKHG6, PLEKHH1, PLEKHH2, PLEKHS1, PLOD2, PLPP1, PLS3, PLSCR1, PLSCR4, PLXDC2, PLXNA2, PLXNA4, PLXNB1, PLXNB2, PLXND1, PMEPA1, PMFBP1, PMM2, PNN, POLA1, POLB, POLE, POLQ, PON2, PPARGC1A, PPARGC1B, PPCDC, PPFIA1, PPFIA2, PPFIBP1, PPIG, PPL, PPM1B, PPM1E, PPM1H, PPM1L, PPP1R12A, PPP1R12B, PPP1R9A, PPP2R2B, PPP2R2D, PPP2R3A, PPP2R5A, PPP3CA, PRAG1, PRC1, PRDM16, PRELID2, PREP, PREX2, PRICKLE2, PRKAG2, PRKAR2B, PRKCA, PRKCH, PRKCZ, PRKD1, PRKDC, PRKG1, PRKN, PRLR, PRMT3, PROM1, PROX1, PRPF18, PRPF3, PRPF38B, PRPF6, PRR14L, PRR16, PRRC2C, PRSS23, PRSS3, PRSS51, PRUNE2, PRXL2A, PSAP, PSD3, PSMD7, PSMF1, PSMG4, PTCH1, PTGES3, PTK6, PTK7, PTMA, PTPN14, PTPN4, PTPRB, PTPRC, PTPRD, PTPRE, PTPRG, PTPRH, PTPRJ, PTPRK, PTPRM, PTPRN2, PTPRT, PTPRZ1, PUDP, PURA, QKI, QSER1, QTMAN, R3HCC1L, R3HDM2, RAB11FIP1, RAB11FIP2, RAB1A, RABGAP1, RABL6, RAD18, RAD50, RAD51B, RAI1, RAI14, RALGAPA2, RALGDS, RALGPS1, RALYL, RAMP3, RANBP17, RANGAP1, RAP1B, RAP1GAP2, RAPGEF1, RAPGEF2, RAPGEF4, RAPGEF5, RASAL2, RASEF, RASGEF1B, RASGRF2, RASGRP3, RASSF4, RB1CC1, RBFOX1, RBFOX3, RBIS, RBM17, RBM25, RBM47, RBMS1, RBMS2, RBMS3, RBMX, RBPJ, RBPMS, RCAN1, RCAN2, RDH13, RDX, REG4, RELL1, REPS2, RERG, RESF1, RETREG1, REV3L, RFTN1, RFX2, RFX3, RGL3, RGS6, RGS7, RHAG, RHBDD1, RHBDL2, RHEX, RHOBTB1, RHOJ, RHPN1, RHPN2, RIMBP2, RIMKLB, RIMS2, RIN2, RNASEH2B, RNF128, RNF130, RNF145, RNF149, RNF150, RNF168, RNF19A, RNF213, RNF220, RNF43, RNPEP, ROBO1, ROBO2, ROR1, ROR2, RORA, RPGR, RPH3AL, RPIA, RPL13, RPL31, RPL37, RPN2, RPS24, RPS4Y1, RPS6KA1, RPS6KA2, RPS6KA3, RREB1, RRM2, RTEL1, RUNX1T1, RYBP, RYR2, SACK1B, SACK1E, SAE1, SAMD12, SAMD4A, SAMD5, SAMHD1, SASH1, SAT1, SBNO2, SCAI, SCAMP1, SCAMP5, SCART1, SCGB2B2, SCML1, SCN8A, SDAD1, SDC2, SDCBP2, SDK1, SDK2, SEC11A, SEC14L1, SEC16A, SEC16B, SEC23B, SEC24D, SEC63, SEMA3A, SEMA4B, SEMA5A, SEMA6D, SENP5, SEPTIN11, SEPTIN9, SERBP1, SERGEF, SERINC2, SERPINB1, SERPINB5, SERPINB6, SESN3, SETBP1, SETX, SFMBT2, SFPQ, SFXN4, SFXN5, SGCD, SGCZ, SGIP1, SGPP2, SGSM1, SH3BGRL, SH3BP4, SH3PXD2A, SH3PXD2B, SH3RF3, SH3YL1, SHANK2, SHANK3, SHB, SHC3, SHISA6, SHROOM1, SHROOM3, SHROOM4, SHTN1, SIK2, SIK3, SIM2, SIMC1, SIRT5, SKAP1, SKIL, SLC12A2, SLC12A7, SLC12A8, SLC16A7, SLC1A1, SLC22A15, SLC22A23, SLC24A3, SLC25A13, SLC25A16, SLC25A21, SLC25A27, SLC27A6, SLC2A3, SLC35A3, SLC35B3, SLC36A4, SLC37A1, SLC38A1, SLC38A11, SLC38A2, SLC41A2, SLC43A1, SLC44A3, SLC44A4, SLC4A4, SLC4A7, SLC5A1, SLC5A11, SLC7A1, SLC7A11, SLC8A1, SLC9A2, SLC9A3, SLC9A4, SLC9A9, SLCO2A1, SLCO2B1, SLIT2, SLIT3, SLTM, SLX4IP, SMAD1, SMC4, SMC5, SMOC1, SMOC2, SMS, SMTN, SNED1, SNRK, SNTB1, SNTB2, SNTG1, SNTG2, SNX25, SNX29, SNX6, SOBP, SON, SORBS1, SORBS2, SORCS1, SORL1, SOX13, SOX5, SOX6, SPAG1, SPAG16, SPARCL1, SPATS2, SPECC1, SPEG, SPEN, SPINK5, SPNS2, SPOCK3, SPON1, SPRED1, SPTAN1, SPTBN1, SPTBN4, SRCIN1, SRD5A3, SREBF1, SREK1, SRGAP2, SRGAP3, SRPK1, SRPK2, SRRM2, SRRM3, SRRT, SRSF1, SRSF11, SSBP2, SSH1, SSH2, ST14, ST18, ST3GAL1, ST3GAL6, ST6GAL1, ST6GALNAC3, ST6GALNAC5, STAB1, STAMBPL1, STARD13, STARD9, STAT5B, STIL, STK10, STK11, STK32B, STK33, STK38L, STK39, STOM, STOX2, STPG2, STPG4, STRBP, STS, STX3, STXBP1, STXBP5L, STXBP6, SUCLA2, SUGCT, SUGP2, SULF1, SULF2, SULT1A1, SUPT3H, SUPT6H, SUSD6, SUZ12, SVEP1, SVIL, SWAP70, SYAP1, SYBU, SYN3, SYNCRIP, SYNE1, SYNJ2, SYNPO2, SYNPR, SYT1, SYT17, TACC1, TAF4, TAGLN, TANC2, TAPT1, TARBP1, TASP1, TATDN1, TBC1D1, TBC1D15, TBC1D16, TBC1D4, TBC1D8, TBC1D8B, TBC1D9B, TBCD, TBX2, TBXAS1, TC2N, TCEA3, TCERG1, TCF25, TCF3, TCF4, TCF7L1, TCOF1, TEAD1, TEK, TENM2, TENM3, TENT5A, TERF1, TESC, TEX2, TEX9, TFPI, TGFBR2, TGFBR3, TGOLN2, THBS1, THBS2, THRB, THSD4, THSD7A, THSD7B, TIAM1, TIMP2, TJP2, TLE4, TLL1, TM4SF1, TM9SF4, TMC5, TMC7, TMEM131L, TMEM132B, TMEM132D, TMEM163, TMEM164, TMEM168, TMEM178B, TMEM181, TMEM245, TMEM255B, TMEM45B, TMEM63A, TMLHE, TMOD1, TMPRSS2, TMTC1, TMTC2, TMTC4, TNC, TNFAIP2, TNFRSF10B, TNFRSF11A, TNFRSF19, TNFRSF21, TNRC6C, TNS1, TNS3, TNS4, TNXB, TONSL, TOP1MT, TOP2A, TOP6BL, TOPBP1, TOX, TOX3, TPCN1, TPD52, TPM1, TPM2, TPM4, TPR, TPRG1, TPSG1, TPST1, TRA2B, TRABD2A, TRAF5, TRAP1, TRAPPC2, TRAPPC9, TRERF1, TRIM24, TRIM31, TRIM52, TRIO, TRPC1, TRPC6, TRPM3, TRPS1, TSC22D1, TSGA10, TSHZ1, TSHZ2, TSNARE1, TSPAN14, TSPAN15, TSPAN3, TSPAN8, TSPAN9, TTC12, TTC28, TTC38, TTC6, TTC7B, TTF1, TTF2, TTI1, TTLL5, TTLL7, TUBGCP3, TUBGCP5, TUG1, TVP23C, TYMP, U2SURP, UACA, UBAC2, UBE2D2, UBE2E2, UBE2E3, UBE3D, UBL3, UCHL3, UCK2, UHRF2, ULK4, UNC13A, UNC13B, UNC5C, UNC5D, UNC80, UPRT, UQCRC2, URGCP, USH1C, USH2A, USP14, USP36, USP4, USP53, UTRN, VASP, VAV2, VCAN, VCL, VEGFC, VGLL4, VIL1, VIM, VOPP1, VPS13A, VPS37A, VSIG2, VWA2, VWA8, VWF, WAPL, WARS1, WASF2, WDFY2, WDR27, WDR35, WDR43, WNK1, WNK2, WNK4, WRN, WSB1, WWC1, WWP1, WWTR1, XAF1, XDH, XKR6, XKR9, XPNPEP1, XPO1, XRN2, YAP1, YBX3, YPEL2, YWHAE, ZBTB16, ZBTB20, ZBTB7A, ZC3H18, ZC3H8, ZC4H2, ZCCHC10, ZDHHC9, ZEB1, ZEB2, ZFHX3, ZFP30, ZFP36L1, ZFPM1, ZFPM2, ZFYVE16, ZFYVE27, ZGPAT, ZHX2, ZMIZ1, ZMYND8, ZNF133, ZNF195, ZNF248, ZNF334, ZNF337, ZNF33A, ZNF37A, ZNF385D, ZNF423, ZNF43, ZNF462, ZNF518A, ZNF521, ZNF532, ZNF536, ZNF544, ZNF586, ZNF587, ZNF609, ZNF611, ZNF618, ZNF638, ZNF69, ZNF704, ZNF709, ZNF710, ZNF83, ZNF831, ZNFX1, ZNG1B, ZNRF3, ZRANB3, ZRSR2, ZSCAN26, ZSWIM5
